Paper: PMC6821681
Source: Rummagene, which extracts columns of genes from supplementary tables. Genes are given as human symbols even where the study used another organism, and not in the table's order.

Column: Table_2.XLSX-Sheet1-Gene
Caption: in Figure 1 and detailed numbers of variants for each gene were listed in **Supplementary Table 2**  Click here for additional data file
Genes (17): ASXL1 CALR CEBPA DNMT3A EZH2 FLT3 IDH1 IDH2 KIT KRAS NPM1 NRAS RUNX1 TET2 TP53 U2AF1 WT1
